Source: Rummagene, which extracts columns of genes from supplementary tables. Genes are given as human symbols even where the study used another organism, and not in the table's order.

Genes (5): ATP7A, DLX3, DSC2, DSG2, PKP1
Column: fmed-12-1605851.nxml-Table_1-Causal_gene_s

Paper: PMC12715598
